Paper: PMC4841970
Gene lists read by software from the paper's tables and supplementary files (Rummagene). Names were converted to human gene symbols, whatever the organism studied; row order is not kept.

Column: 12865_2016_Article_145.nxml--Gene
Caption: the increase of the CCR5 ligand, CCL5/RANTES (3.7-fold, p = 0.0008) (Fig. 4b, Table **6**)  Genes significantly changed in connection with the upregulation of CCR5 in Meth compared to control microgliaCCL5RALGPS2CCL3IL8KIF23PRPF19CCR5IL16TGFB1PTK2BCXCR4CCL2CCR1FGFR2PIN1VDAC1SIRPAPTPN6AP2A1CRTC2ITGB5ARTNFAIP3BTRCC5orf25NAGPASDC4STAT6
Genes (14): HIVEP3, GRIN2B, ZSCAN1, CD244, GPD1, VSIG1, IL1RAPL1, SERPINA1, AQP9, OAS1, GPR17, NAT2, IRF5, TXNDC2

Column: 12865_2016_Article_145.nxml--CanonicalName
Genes (27): STAT6, KIF23, TGFB1, PTK2B, AP2A1, BTRC, CCR1, CCL3, PIN1, SIRPA, NAGPA, CRTC2, RALGPS2, SIMC1, TNFAIP3, ITGB5, SDC4, PTPN6, FGFR2, IL16, CXCL8, VDAC1, AR, CCL2, CCL5, PRPF19, CXCR4
